Paper: PMC10857382
Gene lists read by software from the paper's tables and supplementary files (Rummagene). Names were converted to human gene symbols, whatever the organism studied; row order is not kept.

Column: sciadv.adi4935_sm.pdf-2-Gene
Genes (46): ACTA2 AKR1C3 BDNF CCL19 CDH1 CDH2 CHGA CXCL1 CXCL10 CXCL11 CXCL12 CXCL13 CXCL16 CXCL5 CYP17A1 ENO2 EREG FAP HSD3B1 IGF2 KRT5 MAOB NANOG NCAM1 NR3C1 NRG1 PGF SNAI1 SNAI2 SOX2 SRD5A1 SRD5A2 SYP TGFB1 TP63 TWIST1 VEGFA VEGFC VEGFD VIM WNT2 WNT4 WNT5A WNT5B WNT6 ZEB1

Column: sciadv.adi4935_sm.pdf-3-OCT4
Genes (8): CCL2 JAK1 ONECUT2 POSTN POU5F1 RGS5 STAT1 TAGLN
